Gene lists read by software from the paper's tables and supplementary files (Rummagene). Names were converted to human gene symbols, whatever the organism studied; row order is not kept.

Genes (8): CD24 CD44 FLOT2 GAPDH NANOG POU5F1 SGMS2 SOX2
Column: 432_2023_Article_5589.nxml-Table_2-Gene; 432_2023_5589_MOESM1_ESM.docx-0-Gene

Paper: PMC10824874
